Gene lists read by software from the paper's tables and supplementary files (Rummagene). Names were converted to human gene symbols, whatever the organism studied; row order is not kept.

Genes (8): B2M, GCG, HPRT1, MT-ND1, RPL4, TFAM, TFB1M, TFB2M
Column: molecules-27-02416.nxml--Gene
Caption: TFB1M and TFB2M, and house-keeping genes, namely B2M, HPRT1 and RPL4, are shown in **Table 1**  Primers used for real-time-PCR-specific amplificationND1GCGTFAMTFB1MTFB2MB2MHPRT1RPL4

Paper: PMC9028222
